Gene lists read by software from the paper's tables and supplementary files (Rummagene). Names were converted to human gene symbols, whatever the organism studied; row order is not kept.

Genes (7): SELENON, SELENOI, MSRB1, SELENOS, GPX4, SELENOM, SELENOF
Column: BLOOD_BLD-2024-025402-mmc1.pdf-7-GPX1_150

Paper: PMC11923430
